Paper: PMC9205492
Source: Rummagene, which extracts columns of genes from supplementary tables. Genes are given as human symbols even where the study used another organism, and not in the table's order.

Column: pone.0270097.s002.xlsx-Fig1C-Primary_1
Caption: (XLSX)  Click here for additional data file
Genes (7): C2, C3, C4A, C5, C6, C7, C9

Column: pone.0270097.s002.xlsx-Fig1C-Secondary_1
Caption: (XLSX)  Click here for additional data file
Genes (6): ACKR2, CENPX, DIO2, DIO3, MAB21L3, UBA7
